Paper: PMC12196147
Gene lists read by software from the paper's tables and supplementary files (Rummagene). Names were converted to human gene symbols, whatever the organism studied; row order is not kept.

Column: molecules-30-02592.nxml-Table_3-PFHXA
Genes (9): C4A, C5, F9, ATP5PF, F8, C3, C2, F7, F10
